Source: Rummagene, which extracts columns of genes from supplementary tables. Genes are given as human symbols even where the study used another organism, and not in the table's order.

Genes (8): PTEN, FOXM1, EGFR, MET, CAPZB, CDKN2A, SMARCB1, PABPC1
Column: v1.xml-Table_2-Gene_Protein

Paper: PMC13510317
